Paper: PMC11988963
Source: Rummagene, which extracts columns of genes from supplementary tables. Genes are given as human symbols even where the study used another organism, and not in the table's order.

Column: foods-14-01118.nxml-Table_1-Gene
Genes (5): MUC2, IL2, ABCG2, TJP1, IL6
